Paper: PMC7076158 (part 2 of 7)
Gene lists read by software from the paper's tables and supplementary files (Rummagene). Names were converted to human gene symbols, whatever the organism studied; row order is not kept.

Column: Table_1.XLS-T02_CIRI_Predict-Symbol
Caption: generated for each sample with different regions of the genome (Figure 1A). The CIRI (**Supplementary Table S1**)  Click here for additional data file
Genes (1959): AAGAB, AARS1, AATF, ABCA13, ABCA3, ABCA5, ABCB10, ABCB7, ABCC1, ABCC4, ABCC5, ABCD3, ABHD17B, ABHD18, ABHD2, ABI1, ABR, ACACB, ACAP1, ACAP2, ACER2, ACER3, ACLY, ACOT8, ACSF3, ACSS1, ACVR2A, ACYP2, ADAM10, ADAM19, ADAP1, ADARB1, ADAT1, ADCY7, ADCY9, ADD3, ADGRE2, ADGRE5, ADIPOR2, ADNP, ADPGK, AFF1, AFF4, AFTPH, AGFG1, AGFG2, AGGF1, AGK, AGO2, AGPAT3, AGPAT4, AGTPBP1, AHI1, AIMP2, AKAP10, AKAP7, AKAP8L, AKNA, AKR1E2, AKT2, AKT3, ALG6, ALKBH5, ALOX15, AMBRA1, AMD1, AMFR, ANAPC1, ANK1, ANKH, ANKIB1, ANKMY1, ANKRD11, ANKRD13C, ANKRD17, ANKRD27, ANLN, ANO10, ANP32B, ANXA7, AP1B1, AP1G1, AP2A2, AP2B1, AP3B1, AP3D1, APAF1, APBA2, APBB1IP, APLF, APOBEC3A, APPBP2, AQR, ARAP1, ARAP2, ARB2A, ARCN1, AREL1, ARFGAP3, ARFGEF2, ARHGAP10, ARHGAP11B, ARHGAP12, ARHGAP17, ARHGAP18, ARHGAP19, ARHGAP26, ARHGEF12, ARHGEF19, ARHGEF3, ARHGEF7, ARHGEF9, ARID1B, ARID2, ARID3B, ARIH1, ARIH2, ARL15, ARL8B, ARMC8, ARMH3, ARSG, ASAP1, ASCC2, ASF1B, ASH1L, ASH2L, ASXL1, ASXL2, ATAD2, ATAD2B, ATAD5, ATF2, ATF6, ATG14, ATG2B, ATG4B, ATG4C, ATG7, ATL2, ATP11B, ATP13A3, ATP23, ATP2A3, ATP2B1, ATP2B4, ATP2C1, ATP5F1C, ATP6V0A1, ATP7A, ATP8B1, ATP8B4, ATP9B, ATXN1, ATXN10, ATXN2, ATXN3, ATXN7, ATXN7L1, AUH, AURKA, AXIN1, B4GALT5, BABAM1, BACH1, BACH2, BANP, BARD1, BAZ1A, BAZ2A, BBS7, BBS9, BCL11B, BCL2, BCL7B, BFAR, BICRAL, BIN2, BIRC6, BMP2K, BMPR2, BNIP2, BPTF, BRAF, BRAP, BRCA1, BRCA2, BRD1, BRD4, BRIP1, BRIX1, BRPF3, BRWD1, BRWD3, BSDC1, BTAF1, BTBD7, BUD23, C19orf38, C1RL, C1orf50, C21orf58, C2CD3, C2orf42, C5, C5orf15, C6orf136, C6orf89, CA1, CA2, CACNA1C, CACNA1D, CACTIN, CACUL1, CALCOCO1, CALCOCO2, CAMK1D, CAMKK2, CAMLG, CAMSAP1, CANX, CAPN15, CAPN2, CAPRIN1, CAPRIN2, CAPZA1, CARD6, CARF, CARHSP1, CARM1, CASP2, CATSPERG, CBFA2T2, CBFB, CBL, CBLB, CBX7, CCAR1, CCDC126, CCDC134, CCDC138, CCDC14, CCDC22, CCDC47, CCDC66, CCDC7, CCDC88C, CCDC9, CCDC91, CCM2, CCNB1, CCNY, CCSER2, CCT2, CCZ1B, CD226, CD244, CD300LF, CD36, CD44, CD47, CD55, CD99L2, CDC14A, CDC25A, CDC27, CDC42, CDC42BPA, CDH1, CDK10, CDK11A, CDK17, CDK19, CDK7, CDK8, CDKAL1, CDR2, CDS2, CDYL, CDYL2, CELF2, CENPI, CEP128, CEP135, CEP192, CEP290, CEP350, CEP43, CEP57L1, CEP72, CEP85, CEP85L, CEP89, CEP95, CEPT1, CERS5, CERS6, CHD1L, CHD2, CHD6, CHD8, CHD9, CHEK2, CHFR, CHPT1, CHST12, CHST15, CHSY1, CIZ1, CKAP5, CLASP1, CLDN15, CLEC16A, CLEC2D, CLIC2, CLINT1, CLIP2, CLK1, CLK4, CMC1, CMTM3, CMTM7, CNIH4, CNOT1, CNOT10, CNOT11, CNOT2, CNOT4, CNOT6, CNOT6L, CNOT9, CNST, CNTLN, CNTROB, COA1, COG1, COG3, COPA, COPG1, COPS7A, CORIN, CORO1C, CPEB4, CPSF2, CPSF6, CPT1A, CPVL, CR1, CR1L, CRAMP1, CRAT, CRBN, CREBBP, CRIM1, CRISPLD2, CRK, CRKL, CRLF3, CRLS1, CRPPA, CRTC3, CRY1, CRY2, CSDE1, CSE1L, CSF2RA, CSNK1G3, CSTF3, CTBP1, CTBP2, CTC1, CTCF, CTDP1, CTNNA1, CTNNB1, CTSA, CUL4A, CUL9, CUX1, CYB561A3, CYBRD1, CYFIP2, CYSTM1, DAGLB, DAP3, DBF4B, DCAF1, DCAF10, DCAF15, DCAF16, DCAF17, DCAF6, DCAF7, DCLRE1B, DCP2, DCTN6, DCUN1D4, DDB1, DDI2, DDIAS, DDX1, DDX3Y, DDX50, DDX6, DEF6, DEK, DENND1A, DENND1B, DENND3, DENND4A, DENND4C, DENND6A, DERL1, DGAT2, DGCR2, DGCR8, DGKD, DHDDS, DHPS, DHRS3, DHTKD1, DHX29, DHX30, DHX33, DHX34, DHX37, DHX8, DIAPH1, DIAPH3, DIP2A, DIPK2A, DLG1, DLST, DMC1, DMTN, DNA2, DNAAF5, DNAI4, DNAJB12, DNAJB6, DNAJC16, DNAJC5, DNAJC6, DNAJC7, DNASE2, DNM1L, DNM2, DNMT1, DOCK11, DOCK5, DOCK8, DOP1B, DOT1L, DPF3, DPY19L1, DRAM1, DROSHA, DSTYK, DTL, DTWD1, DUSP16, DYM, DYNC1H1, DYNLRB1, DYRK1A, DYSF, E2F1, E2F2, ECE1, ECPAS, ECSIT, ECT2, EDC3, EDEM3, EEFSEC, EEPD1, EFCAB14, EHD1, EHMT1, EIF2AK1, EIF2AK2, EIF2D, EIF3B, EIF3H, EIF4E3, EIF4ENIF1, EIF4G3, EIF5, ELF1, ELF2, ELK4, ELL2, ELMOD3, EMB, EMC2, EMC3, EMILIN2, EML2, EMSY, ENGASE, EP300, EPB41, EPB41L4A, EPDR1, EPHB4, EPM2A, EPN2, EPS15, ERBB2, ERBIN, ERCC6, ERCC6L2, ERI3, ERICH1, ERN1, ESYT2, ETFA, ETS1, ETV6, EVC2, EWSR1, EXOC2, EXOSC1, EXOSC10, EXT2, EXTL3, EYA3, EZH1, EZH2, FADS1, FAF1, FAM114A2, FAM117A, FAM120A, FAM120B, FAM13B, FAM168B, FAM169A, FAM193A, FAM193B, FAM20B, FAM228B, FAM53B, FANCI, FANCL, FAR2, FARP2, FARSA, FASTKD1, FAXDC2, FBRS, FBXL13, FBXL17, FBXL3, FBXL4, FBXO7, FBXO9, FBXW4, FBXW7, FCHO2, FCRL3, FCSK, FDFT1, FECH, FEM1C, FGD3, FGD4, FGFR1, FGFR1OP2, FGGY, FHIP2A, FIP1L1, FKBP8, FLACC1, FLOT2, FLT3LG, FLVCR1, FMR1, FNBP1L, FNBP4, FNDC3B, FNIP1, FNTA, FOCAD, FOXJ2, FOXJ3, FOXK2, FOXN2, FOXN3, FOXO1, FOXO3, FOXP1, FRMD4A, FRMD8, FRY, FRYL, FSD1L, FTO, FUBP3, FUT8, FXR1, G2E3, GAB1, GAB3, GABPB1, GAK, GALK2, GALNT10, GALNT5, GANAB, GAPVD1, GARRE1, GATAD2A, GATAD2B, GBA1, GBF1, GCAT, GCLC, GCLM, GCN1, GCNT2, GDI2, GDPD5, GFI1B, GFOD2, GGPS1, GIGYF2, GIN1, GINM1, GLB1, GLCCI1, GLE1, GLS, GLYR1, GMEB1, GMIP, GMPS, GNB1, GNB1L, GNB4, GNB5, GNG7, GOLGA1, GOLGA4, GOLPH3, GON4L, GOSR1, GPAT4, GPATCH1, GPATCH2L, GPBP1, GPBP1L1, GPCPD1, GPR107, GPSM2, GRAMD1A, GRAMD4, GRHPR, GSE1, GSK3B, GSPT1, GSR, GTF3C2, GTF3C5, GTSE1, GUSB, GXYLT1, GYPB, HABP4, HADHB, HAGH, HAL, HAT1, HAUS1, HAUS2, HAUS6, HAVCR2, HCFC1, HECTD1, HECTD2, HECTD4, HELLS, HERC1, HERC2, HERPUD1, HERPUD2, HGS, HIBADH, HINFP, HIP1, HIPK2, HIPK3, HIRA, HIVEP2, HIVEP3, HJURP, HK1, HM13, HMGCS1, HNRNPC, HNRNPD, HOOK3, HP1BP3, HPS1, HPS4, HPS5, HROB, HSDL2, HSH2D, HTT, HUWE1, HYCC2, IDE, IFNGR2, IFT122, IFT46, IFT52, IFT54, IGF1R, IGF2BP2, IGF2R, IKZF1, IL15RA, IL21R, IL27RA, IL40, IL4R, IL6R, ILF2, ILKAP, ILRUN, IMMP1L, INO80, INPP5B, INSR, INTS6, INTS6L, IPO9, IQCK, IQGAP1, IQSEC1, IRAG2, IRAK3, ISOC1, ITCH, ITFG1, ITFG2, ITGAL, ITGAM, ITGAX, ITGB3BP, ITPA, ITSN1, JAK2, JAK3, JAZF1, KANK2, KANSL1, KANSL1L, KAT2B, KAT6B, KATNA1, KATNAL1, KATNAL2, KCNQ1, KDELR2, KDM1A, KDM1B, KDM3B, KDM4B, KDM6A, KDM8, KEL, KHDC4, KHDRBS1, KIAA0319L, KIAA0586, KIAA1191, KIAA1958, KIDINS220, KIF18B, KIF23, KIF3B, KIFAP3, KIFC1, KLF12, KLHDC1, KLHDC10, KLHDC4, KLHL24, KLHL8, KMT2A, KMT2C, KMT2E, KMT5B, KNL1, KNOP1, KNTC1, KRABD5, KREMEN1, LAMP1, LARP1B, LARP4, LARP4B, LAT2, LATS1, LCAT, LCLAT1, LCMT1, LCOR, LCORL, LDAH, LDB1, LDLR, LDLRAD3, LEPROTL1, LETMD1, LGR6, LIMK1, LIN54, LIN9, LMBR1, LMBR1L, LMBRD1, LMF1, LMNB2, LMTK2, LNPEP, LNPK, LNX2, LONP2, LPAR1, LPAR3, LPCAT1, LPCAT3, LPIN2, LRBA, LRCH3, LRIG1, LRP5, LRR1, LRRC28, LRRC58, LRRK1, LRWD1, LSM14A, LSM14B, LTBP1, LUC7L3, LYST, LZIC, MACO1, MACROH2A1, MAD1L1, MAML3, MAN1A1, MAN1A2, MAN2A1, MAN2B2, MANBA, MAP2K1, MAP3K1, MAP3K5, MAP3K9, MAP4K3, MAP4K5, MAP7D1, MAPK1, MAPK1IP1L, MAPK8, MARF1, MARK3, MARK4, MASTL, MBNL1, MBNL3, MBOAT2, MBP, MBTD1, MBTPS2, MCF2L2, MCFD2, MCM10, MCM3AP, MCM4, MCTP1, MCTP2, MCU, MDGA1, MED1, MED12L, MED13, MED13L, MED14, MED15, MED23, MED24, MEF2D, MEGF8, MEGF9, MELK, MEMO1, METTL15, METTL25, METTL3, METTL9, MFN2, MFSD11, MFSD8, MGA, MGAT5, MGRN1, MGST2, MIB1, MICAL1, MICAL2, MICAL3, MICU2, MIER2, MINDY3, MINPP1, MITD1, MKLN1, MKNK1, MLC1, MLLT1, MLLT10, MLX, MLYCD, MMD, MMS19, MMS22L, MNT, MOB1B, MOB3A, MON2, MORC3, MPHOSPH9, MPP1, MRPL2, MRPL22, MRPL35, MRPL37, MRPS35, MSANTD3, MSLN, MTBP, MTCH2, MTMR14, MTMR3, MTO1, MTOR, MTPAP, MTR, MTRF1, MTX2, MUTYH, MVP, MYBL2, MYCBP2, MYH10, MYO1D, MYO1F, MYO9B, N4BP2L2, NAA15, NAB1, NACC2, NAGLU, NAGPA, NAP1L4, NBAS, NCALD, NCAPD2, NCAPG, NCAPH, NCEH1, NCF1, NCOA1, NCOA2, NCOA4, NCOR1, NCOR2, NCR1, NDC1, NDEL1, NDFIP1, NDST1, NDUFA10, NDUFB2, NDUFS1, NDUFS4, NDUFS8, NEDD4L, NEIL3, NEK1, NEK4, NEK6, NEK7, NEK9, NEMP1, NFAM1, NFAT5, NFATC1, NFATC2, NFATC2IP, NFATC3, NFE2L2, NFIA, NFIX, NFX1, NHLRC2, NIPAL3, NIPBL, NIPSNAP3A, NLK, NLRP1, NLRP12, NMRAL1, NNT, NOL10, NOL9, NOLC1, NPAT, NPL, NPLOC4, NPRL3, NR1H3, NR2C2, NRDC, NRF1, NRXN3, NSD1, NSD2, NSD3, NSFL1C, NSMAF, NSUN2, NT5M, NUDC, NUMB, NUP153, NUP155, NUP205, NUP210, NUP35, NUP43, NUP50, NUP54, NUP58, NUP62CL, NUP88, NUP98, NUSAP1, OAT, OCRL, ODR4, OGDH, OGG1, OGT, OMA1, OPA1, OPTN, ORC2, ORC4, ORC5, OSBPL9, OXNAD1, OXR1, PABPC1, PACS1, PADI4, PAN3, PANK2, PANK3, PAPOLA, PAPOLG, PARN, PARP4, PARP8, PASK, PATL1, PBRM1, PCCA, PCGF6, PCM1, PCMT1, PCMTD1, PCNT, PCNX1, PCNX2, PCSK5, PDAP1, PDCD10, PDCD11, PDCD6IP, PDE3B, PDE4D, PDE8A, PDHX, PDLIM5, PDS5A, PDS5B, PDXK, PEAK1, PEX7, PFKFB4, PGAM5, PGAP3, PGAP6, PGD, PHACTR4, PHC3, PHF20, PHF21A, PHF3, PHF6, PHIP, PHKB, PHLPP2, PHRF1, PHYKPL, PI4KB, PIAS1, PIAS2, PICALM, PIGB, PIGN, PIGU, PIK3C2A, PIK3C3, PIK3CA, PIK3CD, PIK3R1, PILRB, PINK1, PIP4K2A, PIP4P2, PIP5K1A, PIP5K1B, PIP5K1C, PITRM1, PKN1, PKN2, PKNOX1, PKP4, PLA2G6, PLAG1, PLAUR, PLCG2, PLCL2, PLEKHM1, PLEKHM2, PLEKHM3, PLPBP, PLXNC1, PMM1, PMS1, PNPLA6, POC1B, POLD1, POLE, POLE2, POLI, POLL, POLQ, POLR2A, POLR2J3, POLR3C, POLR3GL, POU2F1, PPA2, PPFIA1, PPHLN1, PPIL2, PPM1D, PPOX, PPP1CB, PPP1R10, PPP1R12B, PPP1R12C, PPP1R7, PPP2R1B, PPP2R2D, PPP2R3B, PPP2R3C, PPP3CB, PPP4R1, PPP4R3A, PPP6R2, PPP6R3, PRDM10, PRDM2, PRELID2, PRIMPOL, PRKAR1B, PRKCB, PRKDC, PRMT5, PRMT7, PRPF39, PRPSAP1, PRPSAP2, PRR11, PRR14L, PRR4, PRR5L, PRRC2C, PRUNE1, PSEN1, PSMA7, PSMB1, PSMB5, PSMD1, PSME3IP1, PSME4, PSPC1, PTAR1, PTBP3, PTCD3, PTH2R, PTK2, PTP4A2, PTPN11, PTPN13, PTPN22, PTPN4, PTPN7, PTPRA, PTTG1IP, PUM1, PUM2, PXYLP1, QSER1, QSOX2, QTGAL, QTMAN, R3HCC1L, R3HDM1, R3HDM2, RAB11FIP1, RAB1A, RAB21, RAB23, RAB3D, RAB3IP, RAB5A, RAB6A, RAB7A, RABEPK, RABGAP1, RABGAP1L, RABGEF1, RABGGTA, RABL2A, RACGAP1, RAD18, RAD23B, RAD51C, RAD54L2, RAF1, RALBP1, RALGPS2, RALY, RANBP10, RANBP2, RANBP9, RANGAP1, RAPGEF1, RAPGEF2, RARS1, RASA2, RASA3, RASGRP3, RASSF3, RB1CC1, RBBP6, RBBP8, RBCK1, RBL1, RBM23, RBM25, RBM33, RBM39, RBM4, RBM6, RC3H1, RC3H2, RCL1, RDH11, REEP5, RELL1, REPS1, REPS2, RERE, REV1, REV3L, REXO2, RFC1, RFC2, RFWD3, RFX1, RFX2, RFX3, RGS10, RGS6, RHAG, RHBDD1, RHBDF2, RHD, RHEB, RHOBTB3, RHOF, RHOT1, RICTOR, RIF1, RILPL1, RIN3, RIPK1, RIT1, RLF, RMC1, RMDN3, RMND5A, RNASEH2A, RNASEH2B, RNF10, RNF114, RNF123, RNF126, RNF13, RNF135, RNF144A, RNF145, RNF152, RNF169, RNF19A, RNF19B, RNF213, RNF216, RNF24, RNF34, RNF38, RNPEP, RNPS1, RPA1, RPAP2, RPN2, RPRD1B, RPRD2, RPS5, RPS6KB1, RPTOR, RREB1, RRM1, RSBN1L, RSF1, RSL1D1, RSU1, RTF2, RTN3, RTTN, RUFY1, RUNX1, RUNX2, RXRA, RYK, SAFB, SANBR, SAP130, SATB1, SAV1, SBF2, SBNO1, SBNO2, SCAF4, SCAF8, SCAP, SCARF1, SCFD1, SCLT1, SCMH1, SCML4, SCNM1, SCYL2, SDCCAG8, SDK1, SEC11A, SEC14L4, SEC22A, SEC22C, SEC23B, SEC24A, SEC24B, SEC31A, SEC61A1, SECISBP2L, SEL1L3, SELENBP1, SELENOI, SEMA4B, SEMA4D, SENP1, SENP6, SENP7, SEPSECS, SERGEF, SERINC3, SERINC5, SERPINE2, SESN1, SESN2, SETBP1, SETD2, SETD3, SETX, SF3B3, SFI1, SFMBT1, SFMBT2, SFT2D2, SFXN5, SGMS1, SH2B3, SH3BP1, SH3GLB1, SH3KBP1, SHKBP1, SHPRH, SIK3, SIN3A, SIPA1L1, SIPA1L3, SIRAL2, SIRT5, SKA3, SKP1, SLAIN1, SLAIN2, SLC10A7, SLC11A1, SLC11A2, SLC12A6, SLC12A7, SLC12A9, SLC14A1, SLC15A4, SLC16A10, SLC19A1, SLC19A2, SLC20A1, SLC20A2, SLC22A16, SLC22A23, SLC24A3, SLC25A16, SLC25A26, SLC25A42, SLC25A43, SLC26A11, SLC27A4, SLC2A9, SLC30A5, SLC30A7, SLC33A1, SLC35A5, SLC35D2, SLC35E2B, SLC36A1, SLC37A3, SLC38A1, SLC38A10, SLC38A5, SLC38A6, SLC38A7, SLC38A9, SLC39A11, SLC39A8, SLC3A2, SLC43A1, SLC43A3, SLC44A2, SLC44A4, SLC45A4, SLC60A2, SLC66A2, SLC67A2, SLC68A1, SLC6A9, SLC71A2, SLC7A1, SLC7A6, SLC7A7, SLC8B1, SLC9A1, SLC9A6, SLC9A7, SLC9A8, SLC9D1, SLCO4C1, SLF1, SLF2, SLFN12L, SLK, SLMAP, SLTM, SLX4IP, SMAD2, SMAD3, SMAD4, SMARCA2, SMARCA4, SMARCA5, SMARCC2, SMARCD1, SMC1A, SMCHD1, SMG1, SMPD4, SMYD4, SNTB2, SNX1, SNX11, SNX13, SNX14, SNX20, SNX4, SNX5, SOAT1, SOCS7, SOS2, SOX13, SOX6, SP100, SP3, SPAG9, SPAST, SPATA13, SPECC1, SPECC1L, SPG11, SPG21, SPG7, SPI1, SPIDR, SPPL2A, SPPL3, SPTA1, SRBD1, SRCAP, SRFBP1, SRPK2, SS18, SS18L1, SSBP3, SSU72, ST3GAL4, ST6GAL1, ST7, STAM, STARD9, STAT2, STAT4, STAT5A, STAU1, STAU2, STIL, STIM1, STK10, STK17B, STK24, STK35, STK39, STON2, STPG1, STRN3, STT3A, STT3B, STX6, STXBP5, STYXL1, SUCO, SUGP1, SUMF1, SUPT20H, SUSD1, SUSD3, SUZ12, SWT1, SYMPK, SYNE1, SYNJ1, SYNRG, SYPL1, SYTL3, TAB1, TAB2, TACC1, TADA2A, TAF12, TAF15, TAF1C, TAF2, TANC2, TANGO2, TANGO6, TANK, TARS2, TASOR, TASOR2, TBC1D1, TBC1D12, TBC1D13, TBC1D14, TBC1D22A, TBC1D22B, TBC1D23, TBC1D31, TBC1D5, TBCD, TBCE, TBCEL, TBCK, TBK1, TBKBP1, TBPL1, TBX21, TC2N, TCERG1L, TCF12, TCF25, TCHP, TCTN2, TECPR1, TECPR2, TENT2, TENT4A, TEP1, TERF2, TEX2, TEX261, TEX264, TFAP4, TFCP2, TFDP1, TFG, TFPI, TFR2, TFRC, TGFB1, THADA, THOC2, TIA1, TIAL1, TIMM23, TIMM23B, TIMMDC1, TIPARP, TLE4, TM2D1, TM4SF19, TM7SF3, TM9SF3, TMBIM4, TMC5, TMCC1, TMCC2, TMED2, TMEM109, TMEM116, TMEM120B, TMEM131, TMEM131L, TMEM135, TMEM138, TMEM164, TMEM165, TMEM181, TMEM184B, TMEM184C, TMEM209, TMEM245, TMEM248, TMEM38A, TMEM39A, TMEM41B, TMEM50A, TMEM59, TMEM63A, TMEM63B, TMEM67, TMEM71, TMEM94, TMLHE, TMTC2, TMX4, TNFRSF21, TNIK, TNK2, TNPO1, TNPO2, TNPO3, TNRC18, TNRC6A, TNRC6B, TNRC6C, TOLLIP, TOP1, TOP6BL, TOR1AIP1, TP53BP2, TPCN1, TPM4, TPRA1, TPST2, TRABD2A, TRAF5, TRAK2, TRAM1, TRAPPC10, TRAPPC8, TRAPPC9, TRDMT1, TRIM11, TRIM14, TRIM33, TRIM35, TRIM58, TRIM62, TRIP12, TRIP13, TRIQK, TRIT1, TRMT1L, TRMT2B, TROAP, TRRAP, TSC22D3, TSG101, TSN, TSNARE1, TSPAN14, TSPAN15, TSPAN5, TTBK2, TTC13, TTC17, TTC27, TTC39C, TTL, TTLL1, TTLL12, TTLL5, TTN, TTPAL, TUBD1, TUBGCP3, TUBGCP4, TUT7, TWSG1, TXK, TXNDC11, TXNDC16, TXNL4B, TYW1, TYW1B, UBA2, UBA3, UBAC1, UBAC2, UBAP1, UBAP2, UBAP2L, UBASH3B, UBE2C, UBE2D2, UBE2F, UBE2G1, UBE2H, UBE2I, UBE2J2, UBE2K, UBE3A, UBE3C, UBE3D, UBN2, UBQLN1, UBR1, UBR2, UBR4, UBR5, UBXN4, UBXN7, UGGT1, UGP2, UHRF2, UIMC1, UNK, UNKL, UPF2, UROS, USP1, USP14, USP15, USP22, USP25, USP3, USP31, USP32, USP33, USP34, USP36, USP37, USP4, USP45, USP48, USP49, USP6NL, USP8, USP9X, UTP4, UTRN, UTY, VAPA, VAPB, VASP, VAV2, VIRMA, VMP1, VPS13A, VPS13B, VPS13C, VPS35, VPS35L, VPS37A, VPS37C, VPS8, VRK1, VRK3, VTA1, VWA8, WAPL, WDFY3, WDFY4, WDPCP, WDR1, WDR20, WDR26, WDR33, WDR37, WDR59, WDR7, WDR74, WDR83, WHAMM, WIPF2, WIPI1, WNK1, WRN, WRNIP1, WSB1, WWC3, WWP2, XPNPEP3, XPO1, XPO7, XPOT, XPR1, XRCC1, XRN1, XRN2, XYLT1, YEATS2, YES1, YIPF6, YME1L1, YPEL1, YPEL2, YTHDC2, YTHDF1, YWHAE, YY1AP1, ZBTB11, ZBTB16, ZBTB20, ZBTB24, ZBTB38, ZBTB44, ZBTB46, ZC3H13, ZC3H18, ZC3H7B, ZC3HC1, ZCCHC14, ZCCHC2, ZCCHC4, ZCCHC7, ZDHHC14, ZDHHC17, ZDHHC2, ZDHHC20, ZDHHC24, ZDHHC3, ZDHHC4, ZDHHC5, ZEB1, ZER1, ZFAND4, ZFAND6, ZFC3H1, ZFP57, ZFR, ZFY, ZFYVE1, ZFYVE26, ZHX3, ZKSCAN1, ZKSCAN4, ZMIZ1, ZMYND11, ZMYND8, ZNF124, ZNF142, ZNF197, ZNF207, ZNF236, ZNF276, ZNF292, ZNF3, ZNF333, ZNF335, ZNF346, ZNF350, ZNF362, ZNF385B, ZNF398, ZNF407, ZNF430, ZNF451, ZNF516, ZNF532, ZNF585B, ZNF587, ZNF609, ZNF623, ZNF638, ZNF652, ZNF692, ZNF707, ZNF789, ZNF79, ZNF81, ZNFX1, ZNRF2, ZNRF3, ZP3, ZRANB1, ZWILCH, ZZEF1
